Paper: PMC8618117
Gene lists read by software from the paper's tables and supplementary files (Rummagene). Names were converted to human gene symbols, whatever the organism studied; row order is not kept.

Column: cells-10-03129.nxml--Mutational_Status
Caption: The frequency of STK11 mutation in each mutational status in NSCLC is reported in **Table 1**  Frequency of STK11 mutation in each mutational status in NSCLC. TCGA. Nat Genet 2016. 1144 samples. HD: homozygous deletion) from https://www.cbioportal.org/ (accessed on 1 October 2021)KRASNTRK1NRASSMARCA4BRAFNKX2-1ALKROS1CDKN2A (HD)TP53RETMAP2K1EGFRERBB2METPIK3CA
Genes (15): ALK BRAF EGFR ERBB2 KRAS MAP2K1 MET NKX2-1 NRAS NTRK1 PIK3CA RET ROS1 SMARCA4 TP53
